Paper: PMC10194832
Source: Rummagene, which extracts columns of genes from supplementary tables. Genes are given as human symbols even where the study used another organism, and not in the table's order.

Column: NIHMS1894099-supplement-12.xlsx-rightvleftmarkers_smc_sip_1-Unnamed_7
Genes (295): ZFP36L1, TGFBR2, CDK17, PPP1CB, CAV1, CRYBG3, ANXA5, TSHZ2, DENND2B, RERG, PARP9, CADM2, DNAH11, CRISPLD2, RPS27L, POSTN, ACTN1, TACR2, HSD17B6, ACTB, FRMPD4, STEAP1B, APOD, CNTNAP3, STXBP5L, ATL2, HLA-B, LRIG1, PCSK7, LAMA5, ACSS3, ENTREP2, ADK, GADD45G, TMTC2, SYNM, PTMA, EFNA5, CALD1, ADCY5, HS6ST3, HDAC9, SRSF7, HDAC4, UPF2, TPM2, DOK6, MT1E, HIF3A, LRRTM3, CDKL1, KAT6B, ESYT2, AKAP6, LATS1, AFF4, RAB11A, PDE3B, CCN2, CRIM1, SULF1, AEBP1, MTUS1, GRK3, TSC22D3, BTG2, HRH1, CPEB4, KIF13A, CNTNAP3B, SESN1, ABL1, MT-CO3, ETV6, ITGA7, MYL9, CSRP1, PDE8B, ALDH2, CHRM2, RAI14, SOX5, FOXO3, LRFN5, MCL1, ZHX3, CD151, CAVIN2, ZNF518A, TNC, VIM, ID3, MORN5, ANTXR1, PDLIM5, NRXN3, KCNIP4, WWTR1, MIDEAS, SAMD4A, SGCD, NAV2, RYR2, EYA2, PBX1, CHRM3, DUSP1, NFASC, PLPP1, FOXO1, WFDC2, MITF, BCL2L14, LMNA, CPXM2, TMEM150C, CC2D2A, AFF1, JUNB, FOSB, MYO9B, ARHGAP26, TPM4, CUX1, SHANK2, PLCB1, FRAS1, EMP3, TRPC4, PRIMA1, LGALS1, KLF9, LINGO2, ANKIB1, SPARCL1, KLHL24, IER2, SLC4A7, ATXN1, MT1G, IRS1, RPS6KA5, TWIST2, NBPF1, NEDD4L, MTHFD1L, TENT5A, CEBPD, NUMB, SLC25A26, ADAM19, STXBP5, MYOF, EPHA6, PICALM, ARL17B, PDZRN4, ENAH, FKBP5, NSD1, CITED2, SEMA3A, TNFRSF12A, PDE10A, DST, GEM, EML1, SOD3, COL21A1, XBP1, LRP4, DDIT3, SLIT2, GRIP1, HPSE2, THSD7B, GPC6, ANKS1A, TXNIP, ITPKB, EDIL3, S100A4, ZBTB16, NTM, KLF2, PFN1, FGF14, CD109, RNF19B, ARHGAP6, EXT1, RALYL, JMY, NR4A1, PDK4, DAAM1, BCL2, RGS2, NT5DC3, HPGD, PDE3A, RAB8B, CD44, TSPYL2, CPNE4, MACF1, CWC27, NINL, EPHA4, ZFAND5, TMTC1, KLF6, AKAP12, ZNF385B, SGCZ, TRIO, SOCS2, CBFA2T2, PLAT, CD81, KANSL1, KCNAB1, YWHAZ, PHLPP1, ADAMTSL1, JUN, MAPK10, ELF1, PPP1R12B, COL4A2, PDLIM3, CD74, COL4A1, EGR1, CUTC, ANGPTL1, CCL2, USP54, ENOX1, TMSB10, SETBP1, DEPTOR, NFKBIZ, LPAR1, SDC4, COL1A2, LGALS3, GOLM2, TIMP3, RFX2, VMP1, CCN1, HOXD10, PRPS2, CPA6, TGFBR3, FOS, S100A11, S100A6, CCBE1, ROBO2, FBXO32, KCTD7, LRRFIP1, RASSF3, LAMC1, PPP3CA, ATF3, S100A10, PI15, MICAL2, CYFIP2, ATP2B1, H3-3B, PIK3R1, ATRNL1, STK24, PKIG, MCF2L2, ACTA2, ELL2, MAPK14, ATM, PDZRN3, GCNT2, TSHZ3, SORCS1, PLCL1, RUNX1T1, CREB3L2, PCP4, WHRN, KIZ, BMPR1B, MTCL1

Column: NIHMS1894099-supplement-2.xlsx-iccleftright-Unnamed_7
Genes (268): CBFA2T2, EPB41, CARD11, SAMD4A, DBI, CD74, ETFDH, AKAP7, SLC38A1, ARL17B, RNF157, RPS20, LUM, DCXR, IGFBP6, PIK3R1, STK17B, NCOR2, ABCB1, NCALD, ETS1, DISC1, XPO5, PARP9, RUNX1, APBB1IP, AVL9, AIP, ZMYM4, CDR2, RPL22L1, KPNB1, SIGIRR, RPS8, IFITM3, HLA-DRB5, AHCYL2, ZNF37A, GALC, HMGB2, PLXDC2, TXN, RPS3A, H3-3B, ESD, ARHGAP25, RPLP2, PSME2, SSH2, RPS12, TRAF3IP3, PGLS, SMYD3, STING1, CCL2, EIF2AK1, SLC30A5, JUND, RUNX2, PILRB, RASGRF2, UTY, FKBP5, TAGLN2, BAIAP2L1, RNF24, JAML, FTH1, IFI16, SLC4A10, OOEP, RPL13, DOCK8, OXSR1, LITAF, ANK2, EIF5A, DUSP2, LAT2, RPS15A, APBA2, NDUFA6, RPL38, MCPH1, RPL30, CENPP, CD46, ACAP1, BCAS3, SPDYE2, VMA22, RASGEF1B, MAF, HMCES, ISG20, ACTA2, CLDND1, CD48, TPSB2, LEF1, AAK1, GPR171, BCL2, MBP, TXNRD1, THEMIS, GSN, RPS23, SIPA1L1, CDKN2A, SORBS1, ZNF331, CLK1, ZNF609, CHD9, TXNIP, SNTB1, RIPOR2, PABPC1, CXCR3, EFCAB3, TOP1, TC2N, IL27RA, CLU, BAZ2A, PACS1, SKAP1, RPL32, RPS27, RPS25, ANKRD36C, GPR107, HLA-C, TNFAIP3, DCAF10, FNDC3B, NCOA3, SAT1, BTG3, BAZ1B, RBMS1, RPL5, PPIB, ZEB2, USP9Y, GRK5, IGFBP7, TRAT1, RPS6, KMT2E, DDX10, JAKMIP2, ATP1B3, TOX, MGAT5, CD3E, HPGD, SYNCRIP, SUB1, VTI1A, SMCHD1, LRP4, CREM, EVL, CASC3, SEC13, RPS28, RPS4X, APOD, CD2, RPS13, ARAP2, RPL34, ULK4, SMC4, REL, LCP1, LMNA, TRIO, RPL7A, CNOT6L, SERINC5, LRRFIP1, HLA-DQB1, CAPZA1, UGCG, PEAK1, TAF3, RELB, MCTP2, TRMT112, PTGER2, APC, TANGO6, EPB42, DCN, VSIR, CRIP1, RPL19, SAMD12, NAMPT, ADK, RPL35A, WHAMM, RPL21, SNTB2, RPL3, ITGA1, OXNAD1, TESPA1, ITM2B, OPRM1, HSP90AB1, TTC39C, MBNL1, NDUFV2, NFKB2, SH3PXD2A, PER1, SLC2A3, RNF130, GIMAP2, JUN, ZBP1, ACSL4, NBEAL1, SUCLG2, NSA2, MAP2K6, SPAG9, WDR74, EEF1B2, PDE8A, CCND3, TNFSF8, CST3, LTB, RAB8B, ESYT2, APOLD1, TLE4, COL6A2, P4HA1, FAAH2, LRIG1, GBP2, RETREG1, ADGRB3, CD27, ECHDC2, PTGDS, LDLRAD4, RAB5A, PTK2B, IL12RB2, RPA1, SLC47A1, XYLT1, STMN3, HLA-B, ARL6IP5, NT5C3A, CMPK1, NR3C2, HMGN2, DGKG, SAMSN1

Column: NIHMS1894099-supplement-9.xlsx-SIP_Syncytium_ThreeWay_Comparis-Unnamed_7
Genes (1953): DAB2IP, PYGB, PTPRM, B4GALT5, HYCC1, DAAM1, PRRC2C, LMO3, FBXL17, ARMC9, PDE7B, PLEKHA5, TENT5A, GPI, GAREM1, RCAN2, SYNE1, CCDC6, SON, SMURF1, ILK, CERS6, FOSL2, SMARCA2, ECM2, ITM2A, FBN2, USP53, LINGO2, SIPA1L1, NCOA7, TNC, SMAD1, UNC5C, EML4, ZSWIM5, SLC2A4, BRWD3, DYSF, ROCK1, VCAN, GREB1L, OST4, LAMB1, SNED1, PLTP, RPL29, ARHGAP26, CUL5, ZCCHC14, MRTFA, TIPARP, COL3A1, DEPTOR, UBC, ITGA5, NDUFA1, SGCD, RGMB, SLC44A1, DGKB, RPL11, DOP1B, GAS6, IDH2, PDE9A, MXRA8, WWC2, SRPX2, TEAD1, C14orf132, PIP4K2A, MFHAS1, ECM1, RAB23, DPH6, VASP, MFAP2, RNF24, ENTPD1, NBAS, CPQ, FHL2, CFAP69, MAP3K5, OSBPL1A, TGFBR1, HIBCH, ENAH, ACTN4, RPS23, GLIS3, RNASE4, ITGA9, COL4A2, CAPZA2, GLCCI1, SEMA4B, RBPMS, GFRA1, RPL39, RABGAP1, DCHS2, ANKS1A, CYBA, OPHN1, KLF13, CTPS1, EEF1D, PRKD3, EPB41L2, PPARGC1B, TAF7, DPYD, UACA, PDGFRA, ARRDC3, KIZ, RPL24, VSTM4, SYNM, CRIM1, ASPA, CLMP, ASCC3, ILRUN, CAVIN3, SPOCK1, ABCC1, ACTN1, GFPT2, RDH10, OOEP, KAT2B, CACNB2, FILIP1L, MIB1, LAMP2, TSPAN2, TMEM150C, SERPINF1, ENSA, BBX, MOXD1, CDC42BPB, ITPR1, CLIP4, NTM, SBF2, CC2D2A, FIGN, WNT9A, YWHAZ, CNOT10, SPRY1, EBF1, RND3, VEZT, EIF3E, CNTN3, CPEB3, TPM1, SLC25A37, IRF2BP2, EPS15, PNPLA7, RPRD2, EZR, CCNI, MECOM, SH3KBP1, FAM3C, EPHA4, COX7B, CISD1, RPS19, RGS16, MT-ND1, LDHA, KIF1B, TMEM123, IQGAP1, DOCK10, ATRNL1, SMYD4, PHLDB1, IFI16, INTS6, TMEM100, TIMP1, RPS11, EFEMP2, TGFBI, THBS2, NRIP1, ANO1, FAT3, PI15, MT-ND2, SCN7A, FNDC3B, NXN, FBXL22, PDXDC1, SERINC5, FAM107B, MYH11, RPL3, MIS18BP1, SLC25A4, KLHL23, AFF1, TANC1, ACTB, SCARB2, CD9, PTBP2, BTF3, TCF7L1, FGF14, ERCC1, STIM2, JAZF1, CPNE8, CBLB, HSPB8, RAI14, TNRC6B, LHFPL2, ADGRD1, PPFIBP1, CHST11, EXOC6, ARID5B, PLCL1, PDE8A, NR2C2, TBL1X, CPA6, MARCHF3, HNRNPA1, SLC24A2, TRIM13, GALNT18, LIMA1, GTF2IRD1, RPL27A, CROCC, OSBPL9, GLT8D2, IFITM3, TMEM131L, MAPDA, SOD3, TPT1, WIPF1, TLN2, LIFR, SSPN, MMP19, AHI1, AOC3, KIT, SEC31A, BST2, SETBP1, NBL1, BHLHE40, GPNMB, RPLP0, TSPAN15, GOLIM4, COL21A1, ATP2B1, BMERB1, CHODL, SELENOW, NEK10, SQSTM1, MARCKS, JAM2, PDLIM7, EEIG2, AZI2, CYB5R3, LRP1, FBLN1, RPL13A, SERPING1, AUTS2, NOS1AP, ARPC1B, UST, CTNNA3, CALM1, NASP, PHF21A, NAA16, S100A11, PSD, RNF144A, SMAD9, LAMA2, ADRA1A, CLU, PPP2R5A, SAMHD1, GNAS, PTPN9, LSAMP, CFL2, FRY, ADAMTS19, AP1S2, SVIL, CALCRL, S100A10, HMGN3, CHN2, MVP, OTULINL, PDK4, MAN1A1, ADAM17, AEBP2, FHL1, SMAD3, DUSP6, CCDC39, CLIP1, FBXL7, TBC1D1, FAS, LCOR, ZNF385D, GHR, PCSK7, GLI3, KCND2, FXYD1, GRK5, ROR1, RPS18, TGFBR3, DOCK9, INSYN2A, GALNT10, ATP8A2, PDLIM5, RAPGEF5, ELMO1, PBX1, LDB2, IFI6, NCOA3, DGKH, CD63, VCL, HMGN2, CHRM3, ACSL4, HSDL2, FCGRT, CDK8, RPS3, GRAMD2B, CACNA2D1, PID1, EPHA6, ARHGEF3, UQCRB, EOGT, RERE, SELENOP, CHCHD3, PRKACB, PDLIM4, MT-ATP6, TSPAN18, SIDT1, SRPX, ABHD2, CDKL5, DGKD, NUDT4, SRSF5, LITAF, TPI1, SYT1, SEMA3A, KLHL8, SOD1, COL5A1, PLCL2, WWTR1, RPS27L, HS6ST3, UBA52, PARM1, EDA, NAALAD2, RAC1, GADD45B, NLGN4X, EFEMP1, MOB3B, AFMID, TANK, RPS17, PDE1A, RPL34, CAP2, RPS27, XPR1, TCEAL9, PABPC1, ATP10A, SERPINH1, ANKFY1, NOTCH2, PRICKLE1, RPL7, PSMB1, NRK, PARD3B, DDX3X, ABCB1, LIN7A, VPS13A, DNAH14, SGIP1, RPS13, ELF1, FMNL2, UGP2, NACA, RPS29, BCL2, CACHD1, TMEM178A, ABCA10, STEAP1B, DYNC2LI1, SPARCL1, PTN, ZFYVE16, RPS6KA5, PEBP1, HDAC8, ERBIN, RPL13, SH2D4A, RPL38, ARL13B, PRDX1, ZNF521, SPATS2L, HCFC1R1, HIPK2, EMP1, SLMAP, PTPDC1, EPHX1, MYL12A, ZFP36, PLEKHA6, LDLRAD3, IFITM2, CENPP, HIF1A, REV3L, ATP1B3, RNF180, APC, SLC22A3, TUBGCP4, RBMS2, EEF2K, SHC4, ADAMTSL1, RPL19, ACTG1, TES, ATP6V0A1, PELI1, FRMD4A, MT1M, FAP, C3, N4BP2L1, SAMD4A, SDC2, SOCS3, GNG12, SSBP2, PLCB1, COL6A2, ZNF609, CAPZB, DNM3, SLC19A2, CCDC80, DIP2C, SLC25A6, ZMAT3, DKK2, NCOA2, RAB27A, B4GALT1, NPM1, RBMS3, DAPK2, FOCAD, GYG1, PLXDC1, CD59, CSPG4, OSBPL8, RPL8, PTPRD, PLEKHH2, ADNP, SORCS1, FOSB, DPP6, LCLAT1, RIN2, EPHB1, YBX3, PDE4C, CALR, AEBP1, PHLDB2, MAGI1, LOXL2, COL1A1, RFX3, NID1, PCNX4, ZNF385B, HSPB6, PON2, LAMP1, CYP27A1, PFDN5, IFT88, FAM174B, KCNMA1, FOXP2, TIAM1, RPL23, ZFPM2, CARHSP1, CLEC2B, KCNQ1, FAM110B, CNTNAP4, CHRDL1, ZBTB46, SAMTOR, SGCZ, RPS6, HTRA3, PATJ, STARD9, SPICE1, NR3C1, STK38L, ZNF264, RPL7A, EPHA3, RHOBTB3, NCALD, TNS1, THRB, CD151, MMP16, SNX5, NAALADL2, LBH, GULP1, SPATA6, FKBP10, RPS3A, DES, COPA, GALNT7, MYL12B, WEE1, PRSS23, SEC62, CTNNB1, TASOR2, SLC8A1, CCDC57, CRACD, UTRN, HTRA1, PSAP, ASB2, ATP5F1A, FGFR2, AASS, IP6K2, CNTN4, RPL12, COP1, PELI2, FNBP1, EGFR, FRMPD4, CNN1, SLC35F1, RNF150, ACTG2, PTPRK, RPS12, PXDN, DNER, SRGAP1, HOXD3, CACNA1D, RPS15A, BSG, ZNF280D, DHX35, GTF2I, SARAF, RPS14, THSD7B, DCN, RORA, MT1E, CASK, PFN1, EPB41, PPP1CB, WTAP, ACSS3, POSTN, HACD1, S100A4, BTBD3, ANXA2, UVRAG, TMSB10, SERPINB1, RPL36, MDFIC, LRTM1, A2M, GAPDH, DOCK1, CACNA2D3, GNAL, GAS7, CREM, RIMKLB, BCL11A, REV1, CKB, DPYSL2, STOM, PPIC, C12orf60, CACNB4, PIK3CA, RPL6, CD81, CNN3, SYTL2, GASK1B, TMSB4X, ZEB2, PPP2CB, SACK1D, SAMD3, PRIMA1, EYA2, C1S, MAOA, TPM4, WNK2, SNTB1, CA8, TXNDC11, SNCA, PAG1, GRIK1, POU2F1, LRIG3, LAMA4, RHOB, ZFHX4, BTG2, ME3, TPM2, FGD6, PLN, ERGIC2, TUBB6, CFD, MED13L, ATP5F1E, ADAM33, PCDH9, RABGAP1L, CDH13, RPL37, JPH2, ECE1, MICAL2, FLNC, GFOD1, ADAM19, ELOB, UBE2E2, ZNF483, RPS27A, ASAP2, STAMBPL1, RAPGEF2, SPIN1, NEXN, MAT2A, SIK2, TNFAIP8, GPR155, TSPAN4, TOM1L2, STRADB, FBLN5, QSOX1, MXRA5, MAPRE2, MYCBP2, ROBO2, GSK3B, B2M, ENOX1, SSR3, HIF3A, RALGPS2, JAK2, CAVIN2, DLG5, RNF4, LTBP1, GABARAPL2, DNM1, ADGRL3, USP33, HLA-A, FSHR, PCED1B, ARHGAP42, TP53BP1, LMNA, TMBIM6, SLIT2, LTBP3, FNDC1, GUCY1B1, POLR2A, CNTFR, ARID1B, CYBRD1, KAZN, ITPKB, CDHR3, RYBP, SEMA3C, TIMP3, HNRNPLL, SCPEP1, CCN2, CPE, DENND2B, RACK1, PDE10A, HOOK3, ESR1, MICOS13, ETV1, CRYBG3, MFAP4, ADH1B, ITPR2, CD74, RPL37A, ZNF512B, PDGFRL, HDAC4, NIBAN1, CEBPD, MANBA, UNC5D, CCDC14, SOCS5, ITGA7, CDK14, MIDEAS, SKI, CCL2, TGFBR2, TPST1, GBP1, CES1, WWP1, USP24, FOS, KCNK3, RPS25, DDIT4, LIMS2, SLCO3A1, FAU, MAPKAPK2, ACVR2A, MYL6, NFKBIA, JAK1, SFRP2, YWHAE, PCNX2, P3H2, TLE4, MYH9, ANXA5, GLRX, FGD4, ABCC9, ARHGAP24, COL6A1, MCOLN3, CNTNAP3, CCM2, RPL28, ATP10D, GRK3, SRGAP2, PDK3, PACSIN2, NT5E, HNRNPA2B1, ADAMTS12, PUM2, CA2, DCC, RPS2, SLIT3, ULK4, XYLT1, C7, EEF1B2, ZSWIM6, SVEP1, KLHL29, SULT1C4, CHN1, TPBG, MEF2C, RPS26, PARP14, LTBP4, PTGER3, SLC25A43, ZFHX3, CORO1C, TNFAIP6, CHRM2, MLLT10, AKAP6, VWA1, SMTN, LRP1B, COA1, TCF12, KLF7, PUM3, PDGFD, ARHGAP10, UBR1, MYL9, PKP4, ADM, PLBD1, LGALS3BP, RYR3, NCAM1, CNTN1, CUX1, ID1, APP, MAML3, GREM2, WWC3, ABCC4, HSPB1, ABCA5, DLGAP1, MAP3K14, CITED2, ATP2A3, ZSWIM4, ADD3, CYGB, WWP2, SNX3, RBFOX3, IRAK1BP1, TMA7, CDK17, SELENOF, EPS8, CCSER1, ADK, TBC1D14, STK17A, PBX3, EMP2, MGST1, TTC28, GGACT, COX5B, LGALS3, CRISPLD2, CAMK2G, SLC25A12, PAMR1, ATRAID, FGF12, HS3ST3A1, PITPNM2, EDF1, IGFBP6, GAB2, TRPC1, SYN3, STX12, RRBP1, CDC42EP3, PTGIS, PRUNE2, NDUFA10, COL27A1, ZNF90, TACC2, ITGB8, TSHZ2, PLA2G4C, PRKCQ, XBP1, SCUBE2, NAA50, MYOM1, MBOAT2, TMEM132C, HAND1, DOCK6, PTPRG, LRRC4C, MBP, XPO5, STEAP2, PAWR, CACNA1C, CEMIP2, RPS16, MDH1, SLC9A9, ADAMTS1, RPS4X, ANGPTL2, TGFB2, ATP5PF, CECR2, MBNL1, SOBP, PRKCA, NCKAP5, GALNT17, NEXMIF, GLS, SNX9, TRPC4, ARHGAP21, ATP1A2, ZNF106, ATP6V0E1, PRKN, CSGALNACT1, ODF2L, CD44, TENM2, REEP5, MGST3, UGT2B7, THBS4, CBR4, RFC1, FLNB, AGPS, NACA2, COL8A1, SPRY2, LAPTM4A, MT-ND4, RASSF8, DNAJC1, ST8SIA1, ARID4B, SDCBP, SLC12A2, PRKD1, CREB5, ID2, GNAQ, PHLPP1, ZDHHC14, ATP5MC3, SEPTIN11, SYNE2, SH3BGRL, ELN, NHSL2, TUSC3, FLNA, ZNF638, ANXA3, NEO1, OBSCN, FNIP2, PIK3R1, PM20D2, AHCYL2, CDH11, CARMIL1, EPM2A, TNS2, FBXL2, ACSM3, KIAA1755, NRG1, GK5, DYNLL1, MPPED2, IGF1R, PHACTR2, KCNN3, SDC4, DLC1, CHL1, NFATC3, TNRC18, GCC2, MT-CO1, EXT1, DMKN, LRCH1, COL4A1, CLIC4, TTLL11, EXTL3, CNST, C8orf34, MARK3, ARG2, NEGR1, LRIG1, RPL35A, CADPS2, PKN2, TUBA1B, KCNMB1, HLA-DPA1, CYRIB, CSNK1A1, TNFSF10, FOXF1, HLA-C, OLFML3, TMEM50A, IL3RA, PDZRN3, MMP2, COL12A1, FXYD5, RPS8, TMEM117, SERF2, RPS5, PRDX6, NIPBL, ELL2, HHAT, C2CD2, RPS4Y1, DCLK1, PLAC9, TAGLN2, ATP2B4, SMIM3, VDAC3, TEAD3, ESYT2, CSTB, INPP1, LYST, RPL14, TOMM7, PLEKHG1, SH3BP5, IGFBP4, DENND4A, YAF2, RIN3, RPS7, NT5DC3, NDUFS8, ANXA1, CDR2, RPSA, WDR45, PCOLCE2, RPL27, UQCRH, ALDH1A2, KANK2, STRBP, TMX3, ABL2, FSTL1, RUNX1, LHFPL6, B3GALNT2, NPC2, TUBA1A, KIRREL1, SLC35F3, GRID1, ID3, ST6GALNAC3, AGTR1, PCOLCE, NDUFS5, RUNX1T1, AKAP9, PHLDA1, INPP4B, RPS15, MAML2, TAPT1, MAOB, ADAMTS9, COL4A5, PPIA, MPZL1, ATP9A, ARMH4, PAK3, FKBP5, GRB10, C1orf21, FAAP20, TBC1D5, IL15, RPL30, IRF1, BACH1, DENND2A, MAPK8, SF3B6, SPON1, COMMD6, ZNF704, MICU1, IRAG1, HLF, SMC5, AFF3, NBEA, PROS1, ATL2, KITLG, SORBS2, FAXC, WLS, PSMA1, RPL41, RAP1A, GEM, DGKG, MYO1E, RYR2, RPLP2, RPL32, PTGR1, TMEM108, HOXD10, OAF, RHOJ, ATF3, MGP, RPL18, BMPR2, MACROD2, ATP5F1D, ZYX, CASZ1, SOS1, FHIT, KCTD8, TTC3, SHROOM3, SAT1, BNC2, MUSK, MTHFD1L, ZHX2, NRP1, MITF, NEDD4L, LAMC1, RARRES2, CLASP2, PPP1R14A, LRRK1, ADARB1, KRT10, MCL1, UQCRQ, FTL, DOCK3, PRKCB, ACTA2, GNAO1, ZFP36L1, IRS1, ITGB1, MCUB, RSU1, ZFP36L2, GRIA4, APOD, ARHGAP5, KIF5B, MAP1B, PLXDC2, FMN2, IL6ST, KIAA1217, TTC39C, ABCA9, MAST4, ITIH5, BMPR1A, PICALM, MEIS2, CFL1, COL24A1, TMEM59, CA1, TMEM144, EHBP1, CTDSPL, MSRA, RNF146, FAM227A, RNF216, ZNF235, KCNT2, TSC22D3, NFASC, CNKSR3, FAM13A, NAV2, DIXDC1, SLC24A3, DPP10, DPT, MAPK10, S100A13, JARID2, MN1, MYC, CASQ2, THY1, FARP1, NME4, NFKB1, PRKCE, PDE4D, PLPP3, LMO4, CAPS2, COLEC12, AKAP12, DCP1B, PRNP, VAV3, HSD17B6, SASH1, BACE2, EEPD1, SNTB2, DTNA, COL14A1, RPL5, ADIRF, C3orf70, WHRN, HDAC9, HSPG2, EFR3A, NTN1, NNMT, RPL10, PRKG1, TMTC1, MT-CO3, TCF4, USP54, ARLN, ANGPTL1, MEF2A, IGFBP5, ARL6IP5, LRRFIP2, HERPUD1, PGCKA1, KLF9, PGAP1, STK38, RERG, ABI3BP, LMOD1, CXCL12, SPARC, REEP1, SLC27A4, NUMB, NAV3, SPSB1, KCNAB1, NTRK2, MCAM, MYO6, PTEN, C1QTNF7, FOXP1, CD109, FRMD4B, ZNF423, IBA57, CTSO, B3GLCT, NR6A1, EFNA5, CAMK1D, MFGE8, MALRD1, PPP1R9A, PPP1R12B, NINL, PPM1L, EPC1, ARID2, CNOT1, PLCE1, SBDS, ATP1A1, MYLK, GPM6A, SP100, ENG, S100A6, CAMK2D, CCN1, L3MBTL4, EGR1, GOLM1, METTL24, MLLT3, MAGED2, GPX4, RGS10, SLC4A4, CNTNAP3B, KCTD1, FRAS1, SPTLC3, WDFY3, TMT1A, NR4A1, TOX, RPS6KA3, PAPPA, RANBP17, TDRP, MTSS1, COX7A2, SLC47A1, DSTN, MEOX2, ANKRD28, KLHL13, MAPK4, NTF3, CBR3, BMPR1B, BOC, CCDC102B, ATP8B1, KIAA1958, COL6A3, HSP90B1, RIPOR3, NME7, SORCS2, NLGN1, PWWP2A, FBN1, TRIM5, CCL11, RAMP1, DOK6, ELK3, COX4I1, SPON2, SLC2A13, BTG1, SLC38A1, MSI2, BLTP1, LRFN5, CCDC107, MT-CYB, CYFIP2, C1R, MBOAT1, ARHGEF26, SLC25A26, SPRED1, PLEKHA7, TNFRSF12A, MYDGF, EIF1, ATP2A2, MPP7, DISC1, ATP5F1C, LGALS1, ECHDC2, RPLP1, SESN1, RIGI, CD99, CD34, FAT4, PDZRN4, IL1RAPL1, BAG2, NUPR1, KANSL1, NPAS3, GADD45G, CHCHD10, EML1, ELF2, KIDINS220, PPDPF, CENPC, LUM, COX7C, BAIAP2L1, ATP5MC2, COL18A1, MYO10, ZNF519, GPSM2, PDIA6, SCMH1, PDCD4, CCBE1, CD47, TACC1, MRGPRF, TUBB, COL5A2, FBXO32, RNASE10, OXR1, ANKRD44, RPS28, SGCG, BCL2L13, TIPE1, MKLN1, ISLR, DOCK4, RBPMS2, ECPAS, CD55, OSMR, NKX3-2, TSPAN3, HIVEP2, FREM1, APOO, HECW2, EPB41L3, ZNF438, ITGA10, MMP23B, PLPP1, FYN, SH3RF3, CTSC, RPL10A, SNX6, PPP1R12A, DAB1, SELENOM, SULF1, ATP5MG, EPHA7, EID1, FGL2, MBNL2, PLEKHO1, BASP1, WFDC1, AKAP13, SEC61B, PAM, MT-ND3, TCIM, KLF6, P4HA1, CST3, TIPE3, PCDH7, ERBB4, RPL15, IQCJ-SCHIP1, VIPR2, SELENOS, ATP1B1, BACH2, SFMBT2, CPXM2, RPS9, PRPS2, ROCK2, TANC2, AKR7A2, SEMA3E, SGCA, PDZD2, SCRG1, ESRRG, BGN, HSPA1A, FOXO3, SPOP, DTNB, LY6E, ADGRA3, APBB2, SORBS1, ANKS1B, FAM13B, KCNH1, ALDH1B1, SGMS1, RAB31, NCAM2, IGFBP7, MRC2, CTSK, MAP3K13, NCS1, RBMS1, CALD1, FRMD3, PTPRS, PKD2, FN1, HPGD, PDGFRB, ROBO1, PLD1, SACS, ACADVL, AMPD3, PDE5A, SMOC2, PGM5, UBTD2, ACACB, PLSCR1, NEK1, RASAL2, COL15A1, COL13A1, RUFY3, FERMT2, RASSF3, USP12, EEF2, SYNPO2, TAFA2, COXFA4, PLCB4, KCNIP4, SOD2, IL32, SERPINE1, UQCRC2, MATN2, STXBP6, NENF, PPIB, STXBP5, SEPTIN9, JMJD1C, LARGE1, TXN, CTBP2, PPP1CC, NFAT5, PCSK5, FILIP1, TGFB1I1, DDAH1, NF2, PARVA, MACF1, MT-CO2, PLAT, TAGLN, WDFY2, CCDC91, ANK2, DHRS3, PTPN12, PLP2, MTCL1, KLHL7, BAZ2B, GSN, KIF26B, PPP2R3A, LPAR1, LIMD1, SET, NAMPT, ALDH1A3, CHIC2, ZBTB20, RAB8B, STAG1, TTN, CDYL, VPS8, NR2C1, BCL6, WFDC2, MVB12B, NFKBIZ, ADGRB3, ATF4, CDON, EIF4G3, LPP, ABCA1, ADCY5, ACOT11, MAGI2, NBEAL1, ZFAND5, MSRB3, TRERF1, HSP90AB1, MBD5, NF1, SH3PXD2B, ANKIB1, TCF7L2, CHSY3, PHKA1, CEBPB, TBC1D16, ITPKC, NDUFAF6, ROR2, NRP2, SLFNL1, HSPA12A, ABCA8, FANCC, MT2A, SKAP2, MGLL, AOPEP, GALNT2, SEC24D, UMAD1, RPL23A, PPARG, ALDOA, SCFD2, HMCN1, SLC2A3, ST3GAL6, SPRED2, SEPTIN6, LRBA, PDLIM3, PRR16, PPP2R2B, TXNRD1, SGCE, MGAT5, MOB2, PDE3B, COX6C, HLA-B, DMD, IGF2BP2, PDIA3, ARHGAP18, TIMP2, NDE1, SSR2, FGF7, CMYA5, HES1, GRIP1, NFIB, ITGA4, RPL31, NPTN, RABL3, SUPT3H, AFG2A, VMP1, HYDIN, ANTXR1, PDGFC, PDSS2, TTLL7, DPY19L2, FGFR1, EDIL3, MYO1B, HPSE2, GXYLT2, PITPNC1, DUSP22, DLG2, TNXB, HSPA5, SYK, MAK, PDE3A, RGL1, CPVL, GUCY1A1, TMEM258, CDK6, RAB28, SEC11A, QKI, DIPK1A, CABCOCO1, SEPTIN7, CAV1, SPEG, ADAMTSL3, MYOCD, COL19A1, MICALL1, VCAM1, PCM1, NRXN3, ZNF248, RPL35, LRRC7, FOXN3, TMEM204, TRIM22, DST, IL4R, TMEFF2, C12orf57, CYP7B1, CRYAB, STK33, SDK1, RPS24, TMOD1, PRELP, AMOTL1, RAB11A, GJC1, NDRG2, RPL4, PRKAR2B, ARIH1, KCNB1, PRTG, STAT3, ASPN, CYC1, HMCN2, GNG2, FIBIN, GPC6, CRADD, PTCHD1, INPP5A, AGL, ATP5IF1, PLD3, DGLUCY, STAB2, ARPC2, LBR, ADGRL2, FTH1, CUX2, ANGPT1, UBE2Q2, CDC14B, ENPP2, MT-ND5, THADA, HMGB1, H2AJ, HIVEP1, SSBP3, PNCK, EIF2B5, CAV2, ABLIM1, BLCAP, BICC1, TCF21, GNA14, KALRN, RPS6KA2, TBCA, USP47, CYB5A, APRT, AGO2, PIEZO2, PROM1, ANO6, MCC, ZEB1, EEF1A1, EYA4, LY6H, NUCKS1, THSD7A, RPS20, TXNIP, PPL, DCLK2, IL1RAPL2, PEAK1, MTUS1, ZNF706, VIM, SLC16A1, NFATC2, CLCN5, STK39, NFIA, MID1, CYTH3, TANGO6, QPCT, PREX2, DAAM2, SPCS2, NAV1, RPL21, LDB3, PRICKLE2, PRDX5, BEX3, TSPAN5, UBB, MYO1D, DUSP1, BCHE, INTS6L, C1RL, MCU, UNC13C, RARB, NHS, MICAL3, SCD5, SHANK2, TENM4, PALLD, LRRTM3, PBXIP1, PMP22, ITM2B, MTMR3, HLA-DRB1, ABCA6, SPSB4, ITGA1, SLC39A8, CLEC11A, LRRN4CL, PRKAR1A, NMD3, SESTD1, TFPI, CHD9, RNF19A, OGN, GLIPR2, UBE2G1, INSR, MAP4K4, CFH, P2RY1, SNCAIP, COL1A2, GNG11, FGF1, NR2F1, PSD3, YBX1, SPTBN1, KIF13A, YWHAQ, SRSF7, PLAGL1, ASAP1, CSRP1, PLS3, EMP3, HLA-DRA

Column: NIHMS1894099-supplement-11.xlsx-All_Data-FindMarkers_file_comparing_gene_expression_for_PαC_2_cluster_versus_PαC_1_cluster; NIHMS1894099-supplement-10.xlsx-All_Data-FindMarkers_file_comparing_gene_expression_for_PαC_1_cluster_versus_PαC_2_cluster
Caption: correction. Adjusted P-value < .05 was considered significant. Differentially expressed gene lists are in **Supplementary Data**
Genes (302): C1orf21, MAMDC2, EPHA3, IL1RAPL1, C3, SPARCL1, CBR4, PCOLCE, C1QTNF7, SOX5, CPA6, GLIS3, PLCL1, BAIAP2L1, DGKB, PLXDC2, TPST1, VCAN, CLMP, PRR16, SGCD, MAP4K3, SLC8A1, GUCY1A1, ZNF521, SNED1, CARMIL1, ANAPC16, RAMP1, SCN7A, NAV3, CCDC80, FIBIN, ADGRL2, PARVA, SORCS1, GAB2, ATP2A2, PTPRK, TMSB4X, ACTA2, NAMPT, ASPN, SNX9, P2RY1, SNTB1, LRRFIP1, RUNX1T1, NRG1, IGFBP4, MT-CO1, NRP2, MYO1D, ENOX1, AEBP1, SASH1, NPAS3, TENT5A, HS3ST3A1, ABLIM1, MYADM, PID1, NCALD, COLEC12, NFATC2, PLCB1, PDGFRA, CYTH3, APOD, ZNF385D, JAK2, MYL9, CLIC4, TPM4, BTF3, PLCL2, ADRA1A, DLG2, ABCA6, TMTC2, RALGPS2, TIMP3, SVEP1, SAT1, RNF150, ABCA9, MT-ATP6, SOCS3, FAM13A, CELF2, BACH2, RHOJ, CNN3, RERG, SLIT2, BOC, ECHDC2, B4GALT1, BTG1, SYNPO2, WWTR1, TNC, PRSS23, NOVA1, CITED2, JAM2, VMP1, RPS27, SH3D19, ZEB2, ARHGAP6, BICC1, SERPING1, PPP3CA, PBX3, CERS6, IGFBP6, EXT1, DCLK1, MBNL1, PDZRN4, FRMD4A, CAMK1D, C7, SERPINF1, COL1A2, CCN2, COL14A1, CACNB2, JUNB, ZSWIM6, CD44, ABCA8, PDS5B, FOXO1, ZBTB16, SGCE, PIEZO2, CCN1, EFNA5, TAGLN, GAREM1, MED13L, TPM2, NFASC, PLCB4, OSMR, FSTL1, PDGFRL, TNXB, ANKS1B, CRY1, AFF3, S100A6, LY6H, TSC22D1, SDK1, ARHGAP24, TIMP1, SELENOP, TMSB10, PRKAR2B, SLC24A3, ITPR1, DENND2B, GADD45B, CD99, ANK2, TLE4, PCDH9, RPL21, UST, CAMK2D, RPS3A, LRRFIP2, PDZD2, PCDH7, MT-CO2, HNRNPA1, YBX3, ITM2C, HMCN2, EBF1, FNDC1, NR3C1, ABCA10, LTBP1, TGFBR3, ANKRD28, DPT, GSN, MT2A, CPEB3, SULF1, ELL2, GRIA4, ROCK2, FBN1, CBLB, COL8A1, INPP4B, SNCA, TCF21, MMP16, PALLD, FAM110B, SRGAP1, MRTFA, SOD2, FREM1, COL5A2, NEGR1, GLCCI1, PLPP3, GPC6, GRAMD2B, KCNN3, PTMA, SFRP2, GPNMB, PDE1A, ANXA2, LAMA2, CLU, C1R, FOXN3, ATP10D, FGF14, SLC4A4, PITPNC1, ABI3BP, NEXN, PAM, COL1A1, ATP1B1, S100A10, LARGE1, NSF, NRK, ADAMTS19, ANXA1, PREX2, TMEM165, COX7C, DUSP1, LAMB1, PDGFD, DDR2, ZNF609, TPM1, DGKH, VPS13B, TGFBR2, MMP2, RPS5, IFI16, PPARG, MT-ND2, RBMS3, PBX1, MFGE8, FOXO3, CFH, NFKBIZ, VCL, KAT6B, ADGRB3, EGFR, ADAMTSL3, ACTB, IGFBP5, C1S, TANC2, SLC2A3, COL6A3, CCL11, NCOA3, TRIO, PDE3A, GHR, S100A4, SLC12A2, RBPMS, ADH1B, STARD13, PLAC9, CFD, DST, NFKBIA, PDE7B, CST3, LGALS3, IGFBP7, PRELP, CREB5, ADIRF, RPL36, PMP22, MT-CO3, LPP, SLIT3, MGST1

Column: NIHMS1894099-supplement-3.xlsx-rightvleftmarkers_pdgfra_sip_1-Unnamed_7
Genes (377): INPP5A, SCN7A, CDON, PDE10A, VCL, DPYSL3, ENAH, SOCS5, SPATS2L, ACAT1, JUN, TMEM59, FAT1, PBX1, GPC5, CALCRL, EFEMP1, TBC1D1, FIBIN, NRF1, MCL1, IFI16, BICRAL, NRG1, MYL9, THBS4, GALNT13, ANXA1, SAMD3, TAGLN, IER2, HYCC1, PDE3A, LSAMP, VCAN, MAPK10, COL4A1, MED13L, RPS27L, SULF1, SPARC, IGFBP7, NEXN, SORCS1, ACVR2A, ABCA10, HLA-DRA, JAK2, ZFHX4, WWTR1, SLC44A1, NCOA3, BGN, IQCN, TPM4, LOXL2, ATP10D, FRMPD4, UBC, PLA2G4A, SIRAL2, ANKRD36B, ADIRF, EXT1, TMEM204, EML1, EGR1, COL1A2, TPM2, KIF13B, COL1A1, ADRA1A, PCNX1, SVIL, ACSL4, ZFHX3, SLC12A2, CPEB3, MPDZ, IFITM2, SRGAP1, LMNA, BICC1, PAM, ITGB8, GEM, CITED2, CAMK2D, CYTH3, SLC19A2, ACSM3, HHAT, RAD51B, BOC, MAOB, RFX2, NRK, COL3A1, GTF2B, GHR, SIPA1L1, MGST1, FLRT2, CTDSPL, IL1R1, CCN2, SEMA3E, ZNF521, VRTN, PLCG1, TNC, HIVEP2, MAMDC2, ASPN, RAPGEF5, MAN1A1, PPP2R2B, NRP2, GAS7, CNTFR, MYO1D, PNN, FREM1, PRRX1, GAB2, STX12, GREB1L, SPRED1, AFF3, RAMP1, BTG2, PRELP, IGFBP4, RALGPS2, FRMD3, FAM107B, TGFB2, RBPMS, TAGLN2, MCF2L2, ZSWIM6, SGCG, FGF10, MCU, PCDH9, MYO1B, PPP1CB, ZHX3, TIPARP, CEP85L, PREX2, EDIL3, TCF21, COL4A2, CLU, CELF2, PPP1R12B, PIEZO2, SSR3, SNAI2, PCBP3, TSC22D3, DDIT4, CNNM2, RFX3, DDB2, TNFAIP2, S100A6, TRIO, SEMA3C, CBLB, TNRC6A, TIMP1, FGF14, THY1, UTY, ACTA2, SLC9A9, S100A10, ATP1B3, NOVA1, FYN, SNCAIP, PID1, KIF26B, PPP2CB, FBN1, CFAP69, TXNIP, HLA-DRB1, HTRA3, SNTB1, DKK3, UBR5, NUDT4, PRSS23, PER3, ATP2A2, LAMB1, RAB8B, PABPC1, DYNC1I1, ITM2C, ZNF385D, DENND2B, ISG15, NFKBIZ, ANAPC16, ATP1B1, BAIAP2L1, RASAL2, MTHFD1L, BCL2L14, TPSB2, TPM1, OSMR, BHLHE40, ZBTB16, CDKN1A, CERS6, PTPN9, UGCG, MGLL, CROCC, TIMP3, CCL2, TMEM178A, CLIC4, DUSP1, OAF, LHFPL6, ABL2, PHLDB2, DGKH, MBOAT1, TMSB10, NR4A1, ZNF704, HMCN1, PLPP1, SNX9, MOB3B, C1QTNF7, HUNK, PDZD2, HES1, KCNN3, PLCL1, SPRED2, DCHS2, BCL2, FOS, SLIT3, BMERB1, LGALS3, CREB5, SOX5, CSRNP3, CAV1, PTPRG, RGCC, A2M, CCN1, MFAP4, C12orf60, YWHAZ, DIAPH2, NEGR1, SOD2, C1orf21, RNF150, PALLD, PPL, PPP3CA, SERPINE1, ST6GALNAC3, SNCA, SLC2A3, SYNPO2, DNAI3, GLIS3, JARID2, ABI3BP, MGP, FER, EFNA5, CCND3, COL6A3, FRMD4B, GRAMD2B, PGAP1, RUNX1T1, ATP13A3, UACA, SGCD, NR2F1, PCSK7, PDGFRL, PDGFD, CLMP, LATS2, TGFBR2, ELF1, SERPINE2, PTGDS, ANKRD28, CPA6, SPARCL1, HS3ST3A1, PPP1R9A, CRABP2, THBS1, UNC13C, TACC1, KCNT2, TMEM150C, EBF1, PDK4, SQSTM1, CD55, CFH, WDR74, NFASC, SYK, RUNX1, MAP4K5, PCDH7, NSF, SH3D19, PNRC1, TRIP10, TAF3, DCLK1, CECR2, PLCL2, RGL1, STEAP2, VMP1, HSPA8, FAM13A, SFRP2, SAMD4A, APOD, HIF3A, ABCA8, CBR4, KLF6, LAMA2, IFT140, RHOQ, ARL17B, ECHDC2, USP9Y, CARMIL1, CILP, MCOLN3, C3, CPVL, XBP1, COL14A1, PELI2, FGF7, MMP16, FKBP5, NLGN4Y, DGKB, DPT, DNER, JAM2, HIF1A, ANK2, COL18A1, FOXO3, PCOLCE, DLEC1, SDK1, EPS8
